Paper: PMC13604297
Source: Rummagene, which extracts columns of genes from supplementary tables. Genes are given as human symbols even where the study used another organism, and not in the table's order.

Column: v1.xml-Table_1-Gene
Genes (22): SEL1L GJA3 PARP4 CEP128 MRPL17 CLDN8 STON2 GJB6 DCUN1D5 MPHOSPH8 TSHR ZMYM2 DCHS1 PSPC1 MMP1 GJB2 MMP12 DYNC2H1 GTF2A1 CLDN17 RAB38 MMP13
